Paper: PMC5912887
Gene lists read by software from the paper's tables and supplementary files (Rummagene). Names were converted to human gene symbols, whatever the organism studied; row order is not kept.

Column: v1.xml-Table_2-Gene
Genes (15): SIGLEC11, AKR1C3, TMEM217, HNRNPCL1, RGMA, ATP12A, SLC5A9, MPZL3, C1QTNF12, EFCAB3, NLRP12, ZNF77, CD96, CIBAR1, CFAP74

Column: v1.xml-Table_3-Gene
Genes (26): SLURP1, HMCN1, ZNF600, TTC22, SLC6A13, ABHD17A, PKHD1L1, LRBA, CEP192, VPS13B, ANO2, KIF24, ZDHHC11B, LRP8, DNHD1, ZDHHC11, MSH2, CDKL1, NAT1, UPK3A, TEKTL1, BPIFB6, GPATCH1, PHF21A, ABCA7, COL6A5
